Gene lists read by software from the paper's tables and supplementary files (Rummagene). Names were converted to human gene symbols, whatever the organism studied; row order is not kept.

Genes (11): MSI1, KHSRP, TLR3, DAZL, KHDRBS1, RBM38, YBX3, PTBP2, PTBP1, YBX2, PCBP1
Column: elife-91438-supp4.docx-0-RBP

Paper: PMC11018349
